Paper: PMC6675719
Source: Rummagene, which extracts columns of genes from supplementary tables. Genes are given as human symbols even where the study used another organism, and not in the table's order.

Column: CAM4-8-4278-s002.xlsx-Sheet2-Unnamed_2
Caption: To explore the molecular mechanisms responsible for the oncogenic roles of PXN‐A**S1**  Click here for additional data file
Genes (78): RBMX, IQCC, CNNM3, FBLIM1, GLS2, EHD1, DEPDC4, KLHL23, AP3M2, ITPKA, CEP70, SFT2D3, UNG, UBE2T, MAP4, PCDHGC5, PMS1, SAPCD2, MICAL2, NDST1, CHEK2, EME1, RFC2, MMAB, KIF15, POLG2, IFT81, FANCL, COA5, CBS, CCDC34, SLC27A5, DGKE, AFMID, MAP7D1, CASP4, PRKAB1, OARD1, ANAPC7, CDK4, RAB11FIP5, RAD51C, CEP95, NUF2, COA1, SMIM11, SLC29A2, NIF3L1, ZC3H8, PARPBP, OSGEPL1, NFYB, KHK, CENPM, TUBD1, EPCAM, ZNHIT3, RFC5, PANX1, PICALM, CREB3L4, DHX35, TROAP, ZYX, PRRG1, COIL, PLIN3, PHOSPHO2, BCL9L, NR2C2AP, SCAI, MVP, SNAPC5, FLRT3, CDK3, TMEM116, PINK1, C17orf75
